Source: Rummagene, which extracts columns of genes from supplementary tables. Genes are given as human symbols even where the study used another organism, and not in the table's order.

Genes (10): PDGFRB CXCL12 MMP2 CD34 IL2RG COL4A2 TAGLN CCN2 ACTA2 VIM
Column: 4199440.f1.docx-0-Genes; DM2022-4199440.nxml--Genes
Caption: Supplementary Table 1: topological characteristics for top ten hub genes in PPI of DEGs. Supplementary Table 2: topological characteristics of hub genes in TF-gene interaction network. Supplementary Table 3: topological characteristics of hub genes in TF-miRNA coregulatory network  Click here for additional data file

Genes (7): CXCL12 IL2RG MMP2 VIM CD34 ACTA2 COL4A2
Column: 4199440.f1.docx-1-Genes

Genes (9): ACTA2 CXCL12 IL2RG COL4A2 TAGLN VIM MMP2 PDGFRB CD34
Column: 4199440.f1.docx-2-Genes

Paper: PMC9691312
